Gene lists read by software from the paper's tables and supplementary files (Rummagene). Names were converted to human gene symbols, whatever the organism studied; row order is not kept.

Genes (7): CD40, CTLA4, CD47, CD70, CD27, CD274, CD80
Column: cancers-13-00214.nxml--Targets

Paper: PMC7827333
